Source: Rummagene, which extracts columns of genes from supplementary tables. Genes are given as human symbols even where the study used another organism, and not in the table's order.

Genes (20): BCL2, BRAF, CDK2AP1, CLU, DDB2, ERBB2, ESR1, GATA3, HOXD13, IL1A, IL2RA, KRT16, MLLT10, NDRG1, PKM, SEPTIN5, SERPINH1, STEAP2, TLX3, TNC
Column: v1.xml-Table_2-Gene_name

Paper: PMC4391639
